Gene lists read by software from the paper's tables and supplementary files (Rummagene). Names were converted to human gene symbols, whatever the organism studied; row order is not kept.

Genes (5): AR, BCL2, BRD4, E2F1, MET
Column: ccr-20-4968_supplementary_tables_s8-s12_suppts8-12.docx-0-siRNA_Target
Caption: Click here for additional data file

Genes (8): BCL2, BRD4, CHAC1, E2F1, GAPDH, KIAA0319, KLK3, MET
Column: ccr-20-4968_supplementary_tables_s8-s12_suppts8-12.docx-1-Taqman_primer
Caption: Click here for additional data file

Genes (7): AR, BCL2, BRD4, E2F1, GAPDH, MET, NCAM1
Column: ccr-20-4968_supplementary_tables_s8-s12_suppts8-12.docx-2-Antibody_WB
Caption: Click here for additional data file

Genes (5): BCL2, CHAC1, KIAA0319, KLK3, MET
Column: ccr-20-4968_supplementary_tables_s8-s12_suppts8-12.docx-4-AR_ChIP_primers
Caption: Click here for additional data file

Genes (6): BCL2, CHAC1, E2F1, KIAA0319, KLK3, MET
Column: ccr-20-4968_supplementary_tables_s8-s12_suppts8-12.docx-5-H3K27ac_and_BRD4_ChIP_primers
Caption: Click here for additional data file

Genes (361): ABL1, ACTB, AHR, AIF1L, ANG, APOB, AR, ARID3A, ARNT, ARVCF, ASCL1, ATF1, ATF2, ATF3, ATF4, ATF6, ATOH1, BACH1, BARX2, BATF, BCL11A, BCL3, BCL6, BCLAF1, BCR, BDP1, BHLHE40, BMP2, BRCA1, BRF1, BRF2, CBX5, CCDC116, CCL20, CCNT2, CDC45, CEBPB, CEBPZ, CHD2, CIC, CLIC1, CLOCK, COMT, CREB1, CREM, CRKL, CSNK2B, CTBP2, CTCF, CUX1, DACH1, DBP, DCAF11, DDAH2, DDIT3, DGCR8, DHRS2, DLX2, DLX5, E2F1, E2F2, E2F3, E2F4, E2F6, EBF1, EEF1A1, EGR1, EGR2, EGR3, ELF1, ELF3, ELK1, ELK3, ELK4, EN1, EP300, EPAS1, ERF, ERG, ESR1, ESR2, ESRRA, ETS1, ETS2, ETV4, ETV6, EZH2, FAM78A, FANK1, FBXO31, FIBCD1, FLI1, FOS, FOSB, FOSL1, FOSL2, FOXA1, FOXA2, FOXC1, FOXC2, FOXL2, FOXM1, FOXN1, FOXO1, FOXO3, FOXO4, FOXP3, GABPA, GATA1, GATA2, GATA3, GATA4, GATA6, GFI1, GLI1, GLI2, GLI3, GMPR2, GNAZ, GNB1L, GP1BB, GTF2B, GTF2F1, H2AC11, H2AC12, H2AC4, H2AC7, H2BC11, H2BC5, H3C2, H3C4, H4C2, H4C9, HBP1, HDAC2, HES1, HESX1, HEY1, HHEX, HIF1A, HIF3A, HIRA, HMGA1, HMGN3, HNF1A, HNF1B, HNF4G, HOXA10, HOXA5, HOXA9, HOXC13, HOXC8, HOXD13, HSF1, HSPA1B, ID1, ID2, ID3, IFI16, IRF1, IRF2, IRF3, IRF4, IRF5, IRF6, IRF7, IRF8, ISL1, JUN, JUNB, JUND, KAT2A, KLF1, KLF10, KLF15, KLF2, KLF4, KLF5, KLF6, KLF9, LEF1, LHX2, MAF, MAFF, MAFK, MAPK1, MAX, MAZ, MEF2A, MEF2C, MEF2D, MEIS1, MEIS2, MITF, MLXIPL, MRPL40, MSC, MSX1, MSX2, MTF1, MXD1, MXI1, MYB, MYBL2, MYC, MYCN, NANOG, NBPF1, NCOA1, NCOA3, NFAT5, NFATC1, NFATC4, NFE2, NFIC, NFIX, NFKB1, NFYA, NFYB, NKRF, NKX2-1, NR1I3, NR2C2, NR2F1, NR2F2, NR3C1, NR3C2, NR4A1, NR4A2, NR5A2, NR6A1, NRF1, NUP214, PAWR, PAX2, PAX5, PAX6, PAX8, PBX1, PBX3, PDE4DIP, PDX1, PGR, PI4KA, PITX1, PITX2, PLEK, PMF1, POLR3A, POU1F1, POU2F1, POU2F2, POU3F2, POU5F1, POU6F1, PPARA, PPARD, PPARG, PPARGC1A, PPIL2, PRAME, PRDM1, PROX1, RAB36, RAD21, RARA, RARB, RARG, RBPJ, REL, RELA, RELB, REST, RFX1, RFX5, RORA, RUNX1, RUNX2, RUNX3, RXRA, SALL1, SDF2L1, SETBP1, SETDB1, SIM2, SIN3A, SIRT6, SIX1, SIX5, SKI, SMAD1, SMAD2, SMAD3, SMAD4, SMAD5, SMARCA4, SMARCB1, SMC3, SNAI2, SOX13, SOX17, SOX2, SOX4, SOX9, SP1, SP100, SP2, SP3, SP4, SPI1, SREBF1, SREBF2, SRF, STAT1, STAT2, STAT3, STAT4, STAT5A, STAT5B, STAT6, SUZ12, TAF1, TAF7, TAL1, TBP, TBX2, TBX3, TBX5, TCF12, TCF3, TCF4, TCF7L1, TCF7L2, TEF, TFAM, TFAP2A, TFAP2C, TFE3, TGIF1, THAP1, THRB, TP53, TRIM28, TSC22D3, TWIST1, USF1, USF2, VDR, XBP1, XRCC4, YBX1, YY1, ZBTB17, ZBTB33, ZBTB7A, ZEB1, ZEB2, ZNF143, ZNF263, ZNF274, ZZZ3
Column: ccr-20-4968_supplementary_table_s5_suppts5.xlsx-MR42D_ARV_771_vs_MR42D_Veh-Regulon
Caption: Click here for additional data file

Genes (362): ABL1, ACTB, AHR, AIF1L, ANG, APOB, AR, ARID3A, ARNT, ARVCF, ASCL1, ATF1, ATF2, ATF3, ATF4, ATF6, ATOH1, BACH1, BARX2, BATF, BCL11A, BCL3, BCL6, BCLAF1, BCR, BDP1, BHLHE40, BMP2, BRCA1, BRF1, BRF2, CBX5, CCDC116, CCL20, CCNT2, CDC45, CEBPB, CEBPZ, CHD2, CIC, CLIC1, CLOCK, COMT, CREB1, CREM, CRKL, CSNK2B, CTBP2, CTCF, CUX1, DACH1, DBP, DCAF11, DDAH2, DDIT3, DGCR8, DHRS2, DLX2, DLX5, E2F1, E2F2, E2F3, E2F4, E2F6, EBF1, EEF1A1, EGR1, EGR2, EGR3, ELF1, ELF3, ELK1, ELK3, ELK4, EN1, EP300, EPAS1, ERF, ERG, ESR1, ESR2, ESRRA, ETS1, ETS2, ETV4, ETV6, EZH2, FAM78A, FANK1, FBXO31, FIBCD1, FLI1, FOS, FOSB, FOSL1, FOSL2, FOXA1, FOXA2, FOXC1, FOXC2, FOXL2, FOXM1, FOXN1, FOXO1, FOXO3, FOXO4, FOXP3, GABPA, GATA1, GATA2, GATA3, GATA4, GATA6, GFI1, GLI1, GLI2, GLI3, GMPR2, GNAZ, GNB1L, GP1BB, GTF2B, GTF2F1, H2AC11, H2AC12, H2AC4, H2AC7, H2BC11, H2BC5, H3C2, H3C4, H4C2, H4C9, HBP1, HDAC2, HES1, HESX1, HEY1, HHEX, HIF1A, HIF3A, HIRA, HLX, HMGA1, HMGN3, HNF1A, HNF1B, HNF4G, HOXA10, HOXA5, HOXA9, HOXC13, HOXC8, HOXD13, HSF1, HSPA1B, ID1, ID2, ID3, IFI16, IRF1, IRF2, IRF3, IRF4, IRF5, IRF6, IRF7, IRF8, ISL1, JUN, JUNB, JUND, KAT2A, KLF1, KLF10, KLF15, KLF2, KLF4, KLF5, KLF6, KLF9, LEF1, LHX2, MAF, MAFF, MAFK, MAPK1, MAX, MAZ, MEF2A, MEF2C, MEF2D, MEIS1, MEIS2, MITF, MLXIPL, MRPL40, MSC, MSX1, MSX2, MTF1, MXD1, MXI1, MYB, MYBL2, MYC, MYCN, NANOG, NBPF1, NCOA1, NCOA3, NFAT5, NFATC1, NFATC4, NFE2, NFIC, NFIX, NFKB1, NFYA, NFYB, NKRF, NKX2-1, NR1I3, NR2C2, NR2F1, NR2F2, NR3C1, NR3C2, NR4A1, NR4A2, NR5A2, NR6A1, NRF1, NUP214, PAWR, PAX2, PAX5, PAX6, PAX8, PBX1, PBX3, PDE4DIP, PDX1, PGR, PI4KA, PITX1, PITX2, PLEK, PMF1, POLR3A, POU1F1, POU2F1, POU2F2, POU3F2, POU5F1, POU6F1, PPARA, PPARD, PPARG, PPARGC1A, PPIL2, PRAME, PRDM1, PROX1, RAB36, RAD21, RARA, RARB, RARG, RBPJ, REL, RELA, RELB, REST, RFX1, RFX5, RORA, RUNX1, RUNX2, RUNX3, RXRA, SALL1, SDF2L1, SETBP1, SETDB1, SIM2, SIN3A, SIRT6, SIX1, SIX5, SKI, SMAD1, SMAD2, SMAD3, SMAD4, SMAD5, SMARCA4, SMARCB1, SMC3, SNAI2, SOX13, SOX17, SOX2, SOX4, SOX9, SP1, SP100, SP2, SP3, SP4, SPI1, SREBF1, SREBF2, SRF, STAT1, STAT2, STAT3, STAT4, STAT5A, STAT5B, STAT6, SUZ12, TAF1, TAF7, TAL1, TBP, TBX2, TBX3, TBX5, TCF12, TCF3, TCF4, TCF7L1, TCF7L2, TEF, TFAM, TFAP2A, TFAP2C, TFE3, TGIF1, THAP1, THRB, TP53, TRIM28, TSC22D3, TWIST1, USF1, USF2, VDR, XBP1, XRCC4, YBX1, YY1, ZBTB17, ZBTB33, ZBTB7A, ZEB1, ZEB2, ZNF143, ZNF263, ZNF274, ZZZ3
Column: ccr-20-4968_supplementary_table_s5_suppts5.xlsx-MR42D_JQ1_vs_MR42D_Veh-Regulon; ccr-20-4968_supplementary_table_s3_suppts3.xlsx-V16D_MDV_vs_veh-Regulon
Caption: Click here for additional data file

Genes (1437): ABCA2, ABCC5, ABCG1, ABLIM2, ABR, ABRAXAS1, ABTB2, ACACB, ACAP3, ACP3, ACSL5, ACTB, ACTG1, ACTN4, ACVR2B, ADAM10, ADAM11, ADAM12, ADAM15, ADAM22, ADAM23, ADAMTSL4, ADCY1, ADCY7, ADCY9, ADD2, ADD3, ADGRA2, ADGRB2, ADGRL1, ADGRV1, ADNP, ADORA1, ADRA2C, AEBP2, AFF1, AFF2, AFMID, AGO4, AGRN, AGT, AHDC1, AHNAK2, AIDA, AIF1L, AJUBA, AK5, ALAD, ALDH1L2, ALDH2, ALDOC, ALMS1, ALX4, AMOT, AMOTL2, ANKRD13A, ANKRD13B, ANKRD16, ANKRD6, ANO9, ANP32A, ANP32B, ANP32E, ANTXR1, ANXA9, APBA2, APBB1, APBB2, APCDD1, APLP1, APPL1, AR, ARAP3, ARHGAP27, ARHGAP29, ARHGAP42, ARHGAP44, ARHGEF10, ARHGEF17, ARHGEF2, ARHGEF25, ARHGEF28, ARHGEF3, ARHGEF40, ARNT2, ARRB1, ARRB2, AS3MT, ASAP2, ASAP3, ASIC1, ASPH, ASPNAT, ASS1, ASXL2, ATAD3C, ATF3, ATF4, ATF7IP, ATG16L2, ATG3, ATIC, ATN1, ATP10D, ATP11A, ATP13A2, ATP1A3, ATP1B1, ATP2B1, ATP2C2, ATP8A1, ATXN1, ATXN7L2, AUTS2, B4GALNT1, B4GALNT4, BAIAP3, BAMBI, BARD1, BAZ1B, BBS2, BCAM, BCAT1, BCL11B, BCL2, BCL7A, BCL9L, BCLAF1, BCOR, BCORL1, BCR, BEND3, BEST1, BEX5, BICDL1, BID, BIN1, BLOC1S6, BMERB1, BMF, BMP1, BMP8B, BOC, BPTF, BRCA1, BRCA2, BRD3OS, BROX, BRSK1, BRWD3, BTG2, BTNL9, BUB1B, C12orf75, C14orf132, C1QTNF6, C1R, C4orf46, CA12, CA8, CABLES1, CACNA1H, CACNA2D2, CACNB2, CACNB3, CAD, CALD1, CALM1, CAMK1D, CAMK2B, CAMK2G, CAMK2N1, CAMKK1, CAPN13, CAPRIN2, CARD14, CASC3, CASKIN1, CASP2, CASP7, CASP8, CAVIN1, CBARP, CBFA2T2, CBS, CBX1, CBX2, CBX4, CBX6, CC2D1A, CCDC14, CCDC159, CCDC28B, CCDC69, CCDC78, CCDC85A, CCDC88B, CCDC92, CCDC93, CCNB2, CCND1, CCNG2, CCNI, CCNL2, CCZ1B, CD200, CD2BP2, CD55, CD83, CDC42BPB, CDC42EP4, CDCA3, CDCA7L, CDH1, CDH24, CDH26, CDKN1A, CDON, CDR2L, CDT1, CEBPG, CELSR1, CELSR2, CENATAC, CEND1, CENPE, CENPF, CENPT, CEP152, CEP170, CEP250, CEP57, CEP68, CERS1, CFAP44, CFAP92, CGNL1, CGREF1, CHAC1, CHAC2, CHAF1A, CHD2, CHD4, CHD6, CHML, CHRNA3, CHST15, CHST3, CIC, CILK1, CISD3, CISH, CIT, CIZ1, CLMN, CLSTN1, CLSTN3, CLU, CMIP, CMPK2, CNKSR3, CNNM2, CNNM4, CNTROB, COL16A1, COL18A1, COL1A1, COL4A1, COL5A1, COL6A1, COL6A2, CORO1A, CPNE2, CPNE7, CRACD, CREB5, CREBZF, CRMP1, CROCC, CRTAP, CRYAB, CSAD, CSPG5, CTC1, CTDSP2, CTNND2, CTSF, CTSH, CTTNBP2NL, CXCL16, CXCR5, CXXC4, CXXC5, CYREN, CYTH3, DAAM2, DAB1, DAB2IP, DAPK2, DBN1, DCBLD1, DCPS, DCTN1, DCUN1D4, DDC, DDHD2, DDIT4, DDR1, DDX42, DDX46, DENND11, DENND1B, DENND2B, DENND3, DENND4B, DEPTOR, DGAT2, DGCR6, DGKD, DGKH, DHRS3, DHX36, DIAPH2, DIXDC1, DMBX1, DMXL2, DNAH1, DNAH2, DNASE2, DNMT3B, DOC2A, DOCK1, DOCK3, DOCK6, DOK1, DPF1, DPP10, DPP7, DPYSL2, DPYSL3, DPYSL5, DROSHA, DSEL, DSP, DST, DTX3L, DUSP5, DUSP8, DVL3, DYNC2H1, E2F2, ECE1, EDA, EDRF1, EEF1A2, EEF2, EEIG1, EEPD1, EFHD2, EFNA1, EFNA3, EFNB1, EFNB3, EFR3B, EGLN3, EHBP1L1, EHMT2, EIF4E3, EIF5, ELF3, ELFN2, ELK3, ELOVL6, EME2, EML4, EML6, ENHO, ENO2, ENOSF1, ENTPD1, EPB41L2, EPB41L3, EPHA10, EPHA2, EPHA3, EPHA6, EPHB2, EPHB4, EPHX1, EPN3, EPPK1, EPS8, ERBB2, ERBB3, ERLIN2, ERMAP, ESPN, ETNPPL, ETV6, EVC, EXO1, EXPH5, F2R, FADS3, FAM117B, FAM149A, FAM161A, FAM168A, FAM171A1, FAM171A2, FAM184A, FAM20C, FAM217B, FAM219B, FAM234B, FAM47E, FAM47E-STBD1, FAM78A, FAM81A, FANCD2, FARP1, FAS, FAXDC2, FBL, FBLN2, FBXL16, FBXO2, FBXO44, FBXO46, FDXR, FERMT1, FERMT2, FGD1, FGD6, FHOD3, FKBP10, FKBP1A, FKBP4, FKBP9, FLNA, FLNB, FLOT1, FLT4, FMNL1, FMNL3, FN1, FNBP1, FNDC10, FOLH1, FOXN3, FOXO6, FRAS1, FRAT2, FRMD3, FRMD6, FRMPD2, FRMPD3, FSCN1, FTH1, FUS, FXYD5, FYN, FZD3, FZD6, FZD7, G6PD, GAB1, GABBR1, GABRA5, GALE, GALK1, GALNT10, GALNT13, GALNT14, GALNT3, GALNT6, GARNL3, GAS6, GASK1A, GASK1B, GATA2, GDF15, GDI1, GDPD1, GFOD1, GFPT2, GIGYF1, GIT2, GJC1, GLCE, GLDC, GLI3, GLIS2, GLS2, GLTP, GNL1, GNPTAB, GOLGA8A, GOLGA8B, GOLIM4, GPC1, GPC2, GPC4, GPD2, GPR137B, GPR160, GPSM1, GPT, GPX4, GRAMD1A, GRB10, GRB14, GRB7, GRIN2C, GRK5, GSDMB, GSDME, GSTA4, GTF2I, GTF2IRD2B, GXYLT2, HADHA, HAP1, HAUS5, HBEGF, HDAC1, HDAC10, HDAC5, HEG1, HELLS, HELZ2, HIP1, HIVEP3, HMCES, HMGB2, HMGB3, HMGCS2, HMX1, HNF4G, HNRNPH1, HNRNPH3, HNRNPU, HOOK2, HOXA13, HOXB13, HOXC12, HOXC13, HP1BP3, HPCAL4, HRH2, HS3ST1, HS6ST2, HSDL2, HSPA12A, HSPB1, HSPB8, HSPG2, HTATSF1, HTRA1, HUNK, ICAM5, ID1, ID2, ID3, IDS, IER5, IER5L, IGFBP2, IGFBP3, IGSF3, IGSF9, IGSF9B, IKZF1, IKZF3, IL17RB, IL17RD, IL27RA, IL4R, ILDR2, IMPDH2, INKA2, INO80E, INPP5E, INPP5J, INPPL1, IQCN, IQGAP1, IRF1, IRF2BP2, IRF2BPL, IRF5, ISM2, ITGA3, ITGA6, ITGB4, ITPK1, ITPR1, ITPR2, ITPRID2, JADE2, JADE3, JAG2, JAKMIP1, JCAD, JDP2, JUN, JUNB, JUND, JUP, KALRN, KANK2, KANSL3, KAZN, KCNAB2, KCND3, KCNG1, KCNH3, KCNJ12, KCNJ3, KCNK5, KCNQ1, KCNQ4, KCNQ5, KCNS3, KCTD15, KDM4A, KDM6A, KDM6B, KHDRBS1, KHDRBS3, KHK, KIAA0319, KIAA1217, KIAA1958, KIF15, KIF16B, KIF18B, KIF1A, KIF23, KIF2C, KIF3C, KIF5A, KIF5B, KIFC2, KIRREL1, KLF10, KLF11, KLHL17, KLHL23, KMT2A, KMT2E, KMT5C, KNDC1, KNL1, KNTC1, KRAS, KRT80, KSR2, LAMA5, LAMB1, LAMB2, LAPTM4B, LARGE2, LARS1, LASP1, LDOC1, LENG8, LGALS3BP, LGALS8, LGI2, LGI3, LHX4, LIF, LIG1, LIMA1, LIN7A, LLGL2, LMNB1, LMNB2, LMO4, LMTK1, LONRF3, LPCAT4, LPIN3, LPL, LRATD1, LRG1, LRP1, LRP10, LRP4, LRP5, LRPPRC, LRRC20, LRRC8C, LRRCC1, LRRN1, LRRN2, LSM11, LTBP1, LTBP2, LTBP3, LUZP2, LYNX1, LZTS2, LZTS3, MAB21L4, MACF1, MACIR, MACROH2A2, MAFB, MAGI1, MAGI3, MAL2, MAMLD1, MAN1A1, MAN2A2, MANBA, MANEAL, MAP1A, MAP2K6, MAP3K14, MAP4, MAP7D3, MAPK12, MAPK8IP1, MAPKAPK2, MAPKAPK3, MAPRE2, MAPT, MARK1, MAST1, MAST3, MBD6, MBOAT1, MBP, MCC, MCF2L, MCM10, MCM2, MCM3, MCM4, MECOM, MED12, MED14, MET, METRN, MEX3A, MEX3B, MGST1, MID1IP1, MIDN, MINPP1, MKNK2, MLLT6, MLXIP, MLXIPL, MMD, MME, MMP16, MOB3C, MOV10, MPP3, MPP7, MRAS, MROH6, MRPS5, MSANTD3, MSH5, MSI2, MSL1, MT-ND4L, MT2A, MTA1, MTSS2, MTURN, MTUS1, MVB12B, MXD3, MXI1, MXRA8, MYB, MYBL2, MYC, MYH10, MYH9, MYLK, MYO10, MYO15B, MYRF, MYRIP, MYT1, NACC2, NAIP, NAP1L1, NASP, NAV1, NBEAL2, NBPF1, NCAM1, NCAM2, NCOA2, NCOA3, NCOA7, NCOR2, NCS1, NDUFAF6, NDUFB4, NECTIN3, NEDD9, NEFL, NEK2, NET1, NETO1, NEURL1B, NEXMIF, NFASC, NFAT5, NFE2L3, NFIX, NFKB1, NFKBIZ, NGEF, NIN, NINJ1, NIPAL1, NIPSNAP3A, NKD1, NKD2, NLGN2, NLRC5, NOL4L, NOLC1, NOP53, NOTCH1, NOTCH3, NOVA1, NOVA2, NPTX2, NQO1, NR1D1, NRBP2, NRP1, NRXN3, NSMF, NT5C2, NT5DC2, NTPCR, NUAK1, NUAK2, NUDT4, NUMA1, NUPR1, NWD1, NXN, NXPH4, OAF, OAS3, OBSCN, OCLN, OGA, OGG1, OGT, OLFM2, ONECUT2, OPTN, OSBPL1A, OSR2, OTUD3, OVOL1, P3H3, PABPC1L, PACSIN3, PAK2, PALD1, PALM2AKAP2, PANX2, PARP12, PARP14, PARP16, PARP3, PATZ1, PAX1, PBX1, PCDHAC2, PCGF2, PCNA, PCOLCE, PDE4A, PDGFA, PDIA2, PDLIM1, PDLIM7, PDZD4, PEG3, PELI2, PER3, PFKM, PFKP, PGCKA1, PGD, PGGHG, PGM2L1, PHC1, PHC2, PHF10, PHF12, PHF2, PHF21A, PHGDH, PHLDA2, PHLDB1, PIGT, PIGZ, PIK3C2B, PIK3IP1, PIK3R1, PIK3R2, PIK3R3, PITPNM2, PITPNM3, PJA1, PKD1, PKIA, PKN2, PKN3, PKNOX2, PKP4, PLA2G4F, PLCB3, PLCD3, PLCH1, PLCL2, PLD2, PLEKHA2, PLEKHA7, PLEKHB1, PLEKHD1, PLEKHG5, PLEKHH1, PLEKHH3, PLEKHN1, PLGLB1, PLGLB2, PLPP2, PLS3, PLXNA2, PLXNB1, PLXND1, PMP22, PMS2, PNISR, PNKP, PNMA3, PODXL, POGZ, POLD3, POLE, POLR1E, POLR2E, POLR2I, POU2F1, POU3F2, PPFIA2, PPM1M, PPP1R14B, PPP1R18, PPP1R26, PPP1R9B, PPP2R2A, PPP2R2C, PRAC1, PREX1, PREX2, PRIMA1, PRKAG2, PRKAR2B, PRKD1, PRKD3, PRKX, PROM2, PRPF3, PRPF6, PRPF8, PRR12, PRR14, PRRC2A, PRRT3, PRSS23, PRSS8, PRXL2B, PSME1, PSME2, PSPC1, PTEN, PTGFRN, PTMS, PTPN13, PTPN14, PTPN3, PTPRF, PTPRS, PTPRU, QNG1, QSOX1, R3HDM2, RAB11FIP4, RAB15, RAB26, RAB27B, RAB30, RAB39B, RAB40C, RAB6B, RAB7A, RAD54L, RADX, RAI14, RAI2, RALB, RALGPS1, RAPGEF1, RAPGEF4, RAPGEF6, RAPH1, RARA, RARG, RASL11A, RASSF2, RASSF5, RAVER2, RBBP8NL, RBBP9, RBFOX2, RBL1, RCAN2, RCC2, RCOR1, RCOR2, RCOR3, RDX, RECQL4, REEP1, REEP6, RELL1, REV3L, REXO2, RFLNB, RFX2, RFX3, RFX7, RGL1, RGL3, RGS10, RGS11, RHOC, RHPN1, RIMS1, RIMS3, RIMS4, RIPOR1, RNF125, RNF144B, RNF187, RNF19A, RNF207, RNF208, RNF213, RNF217, RNF43, RNF44, ROBO1, ROCK2, RPL18A, RPL22, RPL28, RPL36A-HNRNPH2, RPP25, RPS3, RPS6, RSBN1L, RSF1, RTN4, RTN4R, RTN4RL1, RTN4RL2, S100A13, SACK1G, SAGE1, SALL2, SAMD1, SAMD11, SAMD4A, SAMD5, SAMHD1, SAPCD1, SAYSD1, SBK1, SCARA3, SCN5A, SCNN1D, SCRN1, SDC1, SDC2, SDC3, SDC4, SELENBP1, SEMA3C, SEMA3F, SEMA3G, SEMA4B, SEMA6A, SEMA6B, SEPTIN11, SEPTIN3, SEPTIN6, SEPTIN8, SEPTIN9, SERPINH1, SERPINI1, SERTAD4, SESN2, SESN3, SFI1, SFRP1, SFXN3, SGMS2, SGSM1, SGSM2, SH3BP1, SH3BP5, SH3GL2, SH3GLB2, SH3KBP1, SH3PXD2A, SH3RF1, SHANK2, SHANK3, SHB, SHFL, SHTN1, SIGIRR, SIK2, SIRPA, SIX5, SLC12A7, SLC1A3, SLC22A17, SLC25A23, SLC25A27, SLC25A29, SLC25A35, SLC25A6, SLC27A2, SLC29A1, SLC29A4, SLC2A11, SLC30A3, SLC30A4, SLC44A1, SLC4A11, SLC4A8, SLC5A3, SLC67A1, SLC6A11, SLC6A9, SLC7A11, SLC7A5, SLC9A1, SLC9A7, SLCO5A1, SLFN5, SMAD3, SMAD6, SMAD7, SMARCC2, SMARCD3, SMC3, SMC6, SMKR1, SMPDL3B, SNAPC4, SNED1, SNRNP200, SNTB1, SNX10, SNX30, SOBP, SOD2, SORBS1, SORBS3, SORL1, SOX11, SOX12, SOX8, SPATA18, SPATA20, SPC24, SPEG, SPICE1, SPTAN1, SPTBN2, SPTBN5, SPTLC3, SRCIN1, SRGAP1, SRGAP3, SRPX, SRRT, SSBP2, SSBP3, SSBP4, SSTR5, ST3GAL1, ST3GAL5, ST6GALNAC4, ST7, STAC, STARD9, STC2, STEAP3, STK3, STK33, STK38L, STOM, STOX1, STRBP, STX4, STXBP1, STXBP5, STXBP5L, STXBP6, SUSD4, SUSD5, SUSD6, SVIL, SYNE1, SYNE2, SYNGAP1, SYNGR1, SYNM, SYT17, SYT7, SYTL2, TACC2, TAF1, TAF4, TANC1, TANC2, TAOK3, TAPBP, TAPT1, TARBP1, TBC1D24, TBC1D31, TBX1, TC2N, TCEA2, TCEAL2, TCF3, TCF4, TCHP, TCP11L1, TEAD4, TEDC1, TERT, TESK2, TET2, TFAP4, TFR2, TGFA, TGFBR3, TGIF2, TIMP2, TIMP3, TJP3, TK1, TKT, TLE1, TLE2, TLE3, TLL2, TM7SF2, TMCC2, TMCO6, TMEM106C, TMEM123, TMEM131L, TMEM132A, TMEM144, TMEM200C, TMEM229B, TMEM38B, TMEM51, TMEM59L, TMEM63A, TMEM63C, TMEM65, TMOD1, TMOD2, TMT1A, TNFAIP2, TNFRSF12A, TNFRSF21, TNFRSF25, TNFSF15, TNIK, TNS1, TOP1MT, TOP2A, TOR1AIP1, TOX2, TOX3, TP53, TP53I11, TP53INP1, TP73, TPCN1, TPM2, TPM4, TPPP, TRAF3IP2, TRAK2, TRAP1, TRERF1, TRIB1, TRIM25, TRIM38, TRIM45, TRIM47, TRIM8, TRIOBP, TRIQK, TRNP1, TRPS1, TSC1, TSEN54, TSHZ3, TSPAN15, TSPAN3, TSPAN9, TSPOAP1, TTC39B, TTC9, TTL, TTLL3, TTPA, TTYH2, TUBA1A, TUBA4A, TUBB2A, TUBB3, TUBB4A, TUBE1, TUT4, TWF2, TXLNG, TXNIP, TYRO3, UACA, UBE2L6, UBP1, UBQLN2, UBR5, UBTF, UGT2B15, UGT2B17, UGT8, ULBP1, UNC13B, UNC5B, UQCR11, USP11, USP13, USP21, USP3, USP53, USP54, VAMP2, VANGL2, VASH1, VASH2, VAV3, VOPP1, VPS13B, VPS35L, VSIG10, VWA2, WDR31, WDR76, WDR91, WEE1, WLS, WNK2, WNT10B, WNT5A, WSCD1, WWP2, XPOT, XRCC2, XYLT2, YAP1, YPEL2, ZBTB21, ZBTB38, ZBTB43, ZBTB47, ZCCHC24, ZDHHC11B, ZDHHC3, ZFTA, ZHX3, ZIC2, ZMAT1, ZMYM2, ZMYM3, ZMYND15, ZNF107, ZNF217, ZNF276, ZNF280D, ZNF365, ZNF395, ZNF503, ZNF516, ZNF618, ZNF629, ZNF664, ZNF674, ZNF680, ZNF703, ZNF704, ZNF710, ZNF711, ZNF823, ZSCAN31, ZYX, ZZZ3
Column: ccr-20-4968_supplementary_tables_s2_s4_s6_s7_suppts2-4-6-7.xlsx-Table_S2-Table_S2_Intgrated_Gene_Lists_for_Figure_2a; ccr-20-4968_supplementary_tables_s2_s4_s6_s7_suppts2-4-6-7.xlsx-Table_S4-Unnamed_2
Caption: Click here for additional data file

Genes (792): ABCA12, ABCC5, ABCD3, ABCG1, ABHD18, ABR, ABRAXAS1, ABTB2, ACAD11, ACBD4, ACKR3, ACOT11, ACP3, ACTRT3, ADAM10, ADAM2, ADAM22, ADCY1, ADCY7, ADCY9, ADGRV1, ADRA2A, ADRA2C, AFDN, AFF1, AGO1, AGO4, AIDA, AIG1, AKTIP, ALDH3A2, ANKRD13A, ANKRD16, ANKRD50, ANKRD6, ANP32E, ANTXR1, ANXA9, APH1B, APOLD1, AR, ARB2A, ARHGAP12, ARHGAP27, ARHGAP29, ARHGAP32, ARHGAP35, ARHGAP5, ARHGEF12, ARHGEF17, ARHGEF2, ARHGEF40, ARID2, ARL6IP5, ARNT, ARNT2, ARV1, ASAP2, ASAP3, ASPNAT, ATG16L2, ATG2B, ATP11A, ATP1B1, ATP2B1, ATP6AP1, ATP7A, ATP8A1, ATP9A, ATRN, ATXN1, ATXN7L1, BAMBI, BARD1, BAZ2B, BBIP1, BBS2, BCAM, BCHE, BCL6, BCL9L, BCOR, BEX2, BLOC1S6, BLTP3B, BMERB1, BMF, BNIP3L, BOK, BRD3OS, BRI3, BROX, BRWD3, BSDC1, BTG2, BTN2A2, C1QTNF3, C1QTNF6, C1R, CA12, CACNA1D, CALCOCO1, CALD1, CAMK2N1, CAMSAP2, CAPRIN2, CARF, CAT, CAVIN1, CBFA2T2, CBLB, CCDC14, CCDC69, CCDC92, CCDC93, CCDC9B, CCNG2, CCNI, CDC42BPB, CDH26, CDK8, CDON, CELSR1, CELSR2, CEP126, CEP290, CEP68, CEP70, CERS4, CFAP69, CFAP70, CFAP92, CHD2, CHD6, CHD9, CHST15, CLDN4, CLOCK, CLSTN3, CNKSR3, CNTNAP4, COL5A2, COLEC12, COPS7A, CPD, CPEB4, CPNE3, CRAT, CREBL2, CREBRF, CRMP1, CRTC3, CRYL1, CSAD, CSMD1, CTSH, CTTNBP2NL, CXXC5, CYB5R5, CYFIP2, CYREN, CYTH3, DAPK2, DCTN4, DCUN1D1, DDC, DDR1, DENND11, DENND1B, DENND2B, DENND2C, DENND4C, DEPTOR, DGAT2, DGKH, DHX29, DIAPH2, DIP2B, DIS3L, DNAJC13, DNAJC6, DOCK4, DOP1B, DPY19L1, DPYSL5, DTNB, DUSP16, DUSP8, DYRK3, EBF2, EEF1A1, EEIG1, EFCAB11, EFNA1, EFNA3, EGLN3, EIF4E3, ELAPOR1, ELF3, ELFN2, EME2, ENC1, ENO2, ENPP4, ENPP5, ENTPD5, ENTREP2, EPC1, EPHA1, EPHA3, EPHX1, EPM2A, ERBB2, ERBIN, ERCC1, ERCC4, ERLIN2, ERMAP, ESRP1, ETFA, ETFDH, EVC, EXOC4, EXPH5, EZH1, FAM111A, FAM117B, FAM161B, FAM168A, FAM184A, FAM217B, FAM219B, FAM222B, FAM234B, FAM47E, FBXO2, FBXO44, FBXO9, FDX1, FER, FGF13, FKBP9, FKTN, FLOT2, FNBP1, FOLH1, FOXN3, FRAS1, FRMPD2, FTH1, FTL, FTO, FUT8, FZD3, FZD7, GAB1, GABARAPL1, GABBR1, GALK1, GALNT10, GALNT18, GALNT3, GARNL3, GASK1B, GATA2, GDAP1, GDI1, GDPD1, GLB1, GLG1, GLIS2, GMIP, GNPTAB, GNS, GOLGA8A, GOLGA8B, GPNMB, GPR160, GPR63, GPRIN2, GRAMD1C, GRB10, GREB1L, GSTA4, GSTK1, GTF2E1, GTF2H2, GTF2I, GTF2IRD2B, GULP1, GYG2, HACL1, HADHA, HADHB, HECTD1, HECTD2, HFE, HIBADH, HINT3, HIVEP2, HLA-E, HLX, HMGCS2, HOGA1, HOMEZ, HOXA10, HOXB13, HOXC12, HOXC13, HOXC9, HS3ST1, HS6ST2, HTRA1, ID1, IER5L, IFNGR2, IGF2R, IGFBP3, IGIP, IL17D, IL17RD, IL4R, IL6ST, INKA2, INPP5A, INPP5J, INSIG2, IQGAP1, IRF2BPL, IRF6, ISCU, ISM2, ITGA3, ITGA5, ITGB4, ITPK1, ITPR1, ITPR2, ITPRID2, JAK2, JAKMIP1, JUP, KALRN, KCNAB2, KCNG1, KDM5B, KDM6A, KIAA1191, KIF3C, KIF5B, KLC4, KLHL24, KMT2C, KMT2E, KRABD2, KSR2, LAMB1, LAMB2, LAMP2, LAPTM4B, LARS1, LASP1, LEF1, LGALS8, LHFPL2, LLGL2, LMO4, LMX1B, LNX2, LONRF2, LPCAT3, LPCAT4, LPIN3, LPP, LRATD1, LRBA, LRP1, LRP10, LRP6, LRRN1, LSM11, LTBP2, LTBP3, LUZP2, LYST, LZTS3, MACIR, MAGI3, MAN2A2, MANBA, MANEA, MAP1B, MAP3K8, MAPK1IP1L, MAPK3, MAPKAPK2, MAPKAPK3, MAPT, MARK1, MARVELD2, MAST4, MATN2, MBD5, MBOAT7, MCC, MCTP1, MCU, ME2, MED13, METRN, METTL14, MFSD6, MICU1, MICU2, MID1, MID2, MIGA1, MLXIP, MME, MMP16, MOB3C, MORC3, MRAS, MRNIP, MRPS27, MRTFB, MSI2, MTHFR, MXI1, MYLK, MYNN, MYRIP, MYSM1, MYT1, N4BP3, NADK2, NAIP, NAPEPLD, NATD1, NAV1, NBPF1, NBR1, NCAM2, NCKAP5L, NCOA2, NCOA3, NCOA7, NDUFAF4, NDUFAF6, NDUFB4, NEBL, NEDD9, NEIL1, NETO1, NEU1, NFASC, NFAT5, NFIX, NINL, NIPAL1, NIPAL2, NIPAL3, NIPSNAP1, NIPSNAP3A, NLGN4X, NLRC5, NOL4L, NOTCH3, NPEPL1, NPEPPS, NPIPA5, NQO1, NR1D2, NRBP2, NSD1, NUAK1, NUCB2, NUP93, OCLN, OGT, OPTN, ORAI2, OSR2, PAK2, PALS1, PAN3, PARP3, PATJ, PATZ1, PBX1, PCGF2, PCMTD1, PCMTD2, PCSK6, PDK2, PDP1, PEG3, PER3, PEX13, PEX19, PEX7, PFKM, PGAP1, PGPEP1, PGRMC2, PHC1, PHF12, PHF21A, PHYH, PIK3C2B, PIK3CD, PIK3IP1, PIK3R1, PIK3R3, PITX1, PKIB, PKNOX2, PKP4, PLCB4, PLCH1, PLD1, PLEKHA2, PLEKHB1, PLEKHG5, PLEKHH1, PLK3, PLPP2, PLXDC2, PLXNA3, PMS2, POGLUT1, POLR1D, PPARG, PPP1R14C, PPP2R2A, PRAC1, PRAME, PRDX1, PRKAA1, PRKAR1B, PRKAR2B, PRKD1, PROM2, PRSS23, PRXL2B, PTBP2, PTEN, PTGR2, PTK6, PTPN13, PUS10, PYGL, QSOX1, RAB17, RAB3GAP2, RAB6A, RAB6B, RAB7A, RABL3, RALB, RALGPS1, RAP2B, RAPGEF6, RAPH1, RARG, RASL10B, RASL11A, RASSF5, RB1CC1, RBL2, RCAN3, RDX, REEP1, REXO2, RFX3, RGS17, RHOC, RIMS3, RIMS4, RNF144B, RNF19A, RNF207, RNF208, RNF213, RNF217, RNF34, RNF43, RNF6, ROCK1, RORC, RPAP2, RPL15, RPL17, RPS4Y1, RSF1, RTN4RL1, SACK1G, SALL2, SAMD11, SBF2, SCAI, SCAPER, SCD5, SCFD1, SCYL2, SDC1, SDC4, SELENBP1, SEMA3F, SEMA6A, SEPHS2, SEPSECS, SEPTIN11, SEPTIN6, SERINC3, SERPINI1, SESN1, SESN3, SGMS1, SGPL1, SH3BGRL2, SH3GLB2, SH3PXD2A, SH3YL1, SHOC2, SHTN1, SIDT2, SLC12A2, SLC12A6, SLC16A14, SLC16A2, SLC18B1, SLC25A17, SLC25A29, SLC25A35, SLC30A4, SLC35F6, SLC37A3, SLC38A9, SLC41A2, SLC41A3, SLC44A1, SLC48A1, SLC4A11, SLC7A5, SLC9A1, SLC9A7, SLCO5A1, SLFN5, SMAD3, SMARCD3, SOBP, SORBS3, SORL1, SOS2, SOWAHB, SOX9, SPRING1, SPTAN1, SQOR, SQSTM1, SRCIN1, SRGAP3, SSBP2, SSBP3, ST3GAL1, ST3GAL5, ST6GALNAC4, ST7, STK3, STRAP, STXBP1, STXBP5L, SUSD4, SUSD6, SVIL, SYT4, SYTL2, TANC1, TAPBP, TAPT1, TARBP1, TARS3, TBC1D3F, TCP11L2, TCTN1, TESK2, TET2, TGFA, THNSL2, TIMP2, TLE1, TLE3, TM7SF2, TMEM106B, TMEM131L, TMEM135, TMEM140, TMEM144, TMEM170A, TMEM181, TMEM229B, TMEM38B, TMEM59, TMEM59L, TMEM63A, TMEM63C, TMEM8B, TMOD2, TNFRSF10D, TNFSF15, TOR1AIP1, TOX3, TP53INP1, TPP1, TPPP, TRAK2, TRAPPC6B, TRIB1, TRIM32, TRIM45, TRIM8, TRIQK, TRPS1, TSC1, TSHZ3, TSPAN15, TSPAN3, TSPOAP1, TTBK2, TTC3, TTC39B, TUBB4A, TULP4, TWF1, UAP1L1, UBE2A, UBE2H, UBQLN2, UNC119, UNC5B, USP11, USP40, USP54, USP9X, USP9Y, VAMP2, VANGL2, VASH1, VGLL4, VOPP1, VPS13B, VPS35L, VPS37C, VPS8, VTA1, WDFY3, WDR26, WDR31, WDR91, WLS, WNK2, WNK3, WNT5A, WWP2, YAP1, YPEL2, ZBTB21, ZBTB34, ZBTB43, ZBTB47, ZC3H6, ZHX3, ZMAT1, ZMYM6, ZNF217, ZNF25, ZNF277, ZNF280D, ZNF385A, ZNF441, ZNF462, ZNF467, ZNF471, ZNF514, ZNF609, ZNF629, ZNF680, ZNF703, ZNF711, ZSCAN30, ZYX
Column: ccr-20-4968_supplementary_tables_s2_s4_s6_s7_suppts2-4-6-7.xlsx-Table_S2-Unnamed_1
Caption: Click here for additional data file

Paper: PMC8416959 (part 1 of 2)
